Paper: PMC10889592
Source: Rummagene, which extracts columns of genes from supplementary tables. Genes are given as human symbols even where the study used another organism, and not in the table's order.

Column: ijms-25-02321.nxml-Table_1-GENE
Genes (12): AKAP13, ACAN, NOTCH2, APC, NBN, SUCO, PITX2, CYP2D6, SPP1, UGT1A8, P4HB, ARHGEF3

Column: ijms-25-02321.nxml-Table_2-GENE
Genes (7): UGT1A8, ACAN, SUCO, PITX2, P4HB, ARHGEF3, AKAP13
